Paper: PMC12624647
Gene lists read by software from the paper's tables and supplementary files (Rummagene). Names were converted to human gene symbols, whatever the organism studied; row order is not kept.

Column: mmc1.xlsx-Supplementary_Table_2-Unnamed_3
Genes (15): CPEB1, EGR1, KLF1, MAZ, PATZ1, PAX5, PITX2, PRDM6, SALL4, SOX2, SP1, SP3, SP4, TBX15, ZFX

Column: mmc1.xlsx-Supplementary_Table_3-Unnamed_3
Genes (23): CPEB1, ETS2, FLI1, FOXC2, KLF15, KLF3, KLF5, MAZ, NFAT5, PATZ1, PITX2, PRDM6, PTF1A, RUNX1, RXRA, SMAD3, SP1, SP2, SP3, SP4, TP73, VEZF1, ZFX

Column: mmc1.xlsx-Supplementary_Table_4-Unnamed_3
Genes (31): CPEB1, E2F7, ETS2, FOXJ3, HES7, KLF1, KLF12, KLF5, KLF6, LMX1A, MAFG, MAZ, MSX1, NRF1, PATZ1, PITX2, PRDM6, PTF1A, RUNX2, RXRA, SALL4, SP1, SP2, SP3, SP4, STAT1, TBX1, TBX15, VEZF1, WT1, ZFX

Column: mmc1.xlsx-Supplementary_Table_5-Unnamed_3
Genes (40): BPTF, CPEB1, E2F6, E2F7, EGR2, ETS2, FLI1, FOXO1, GABPA, IRF3, KLF12, KLF14, KLF15, KLF3, KLF6, MAZ, MBD2, NFAT5, NR2C1, PATZ1, PITX2, PRDM6, RARB, RXRA, SMAD3, SP1, SP2, SP3, SPIB, STAT1, TAF1, TAL1, TBX1, TBX15, TBX21, VEZF1, WT1, ZBTB4, ZBTB6, ZFX

Column: mmc1.xlsx-Supplementary_Table_6-Unnamed_3
Genes (15): CPEB1, ELK4, FOXJ3, IRF1, KLF12, KLF5, MAZ, ONECUT1, PAX5, PITX2, PRDM6, SP1, SP2, SP3, ZFX

Column: mmc1.xlsx-Supplementary_Table_7-Unnamed_3
Genes (11): CDX2, CPEB1, FOXJ3, KLF12, PITX2, RARA, SP1, SP2, USF2, WT1, ZFX

Column: mmc1.xlsx-Supplementary_Table_8-Unnamed_3
Genes (21): ARNT2, CPEB1, E2F1, EGR4, ETV6, FOXJ3, INSM1, KLF16, MAZ, NFIC, ONECUT1, PATZ1, PAX5, PITX2, PRDM6, RARA, SP1, SP2, SP3, VEZF1, WT1

Column: mmc1.xlsx-Supplementary_Table_9-Unnamed_3
Genes (25): CPEB1, E2F6, ETS2, FLI1, FOXJ3, FOXK1, KLF15, KLF16, KLF3, MAZ, PATZ1, PITX2, PRDM6, RARG, SALL4, SOX2, SP1, SP2, SP3, SP4, SRY, TBX1, VEZF1, WT1, ZFX

Column: mmc1.xlsx-Supplementary_Table_10-Unnamed_3
Genes (27): CPEB1, E2F6, E2F7, ETS2, FOXD2, FOXL1, IRF3, KLF12, KLF15, KLF16, KLF5, MAZ, PATZ1, PITX2, PRDM6, RXRA, SMAD3, SP1, SP2, SP3, SP4, TAF1, TBX1, TBX15, VEZF1, ZFX, ZNF76

Column: mmc1.xlsx-Supplementary_Table_11-Unnamed_3
Genes (35): CPEB1, E2F1, E2F6, E2F7, ETS2, FLI1, FOXJ3, IRF3, KLF1, KLF12, KLF16, KLF3, KLF5, MAZ, MEF2B, NFYB, PATZ1, PAX5, PITX2, PRDM6, RARA, RXRA, SALL4, SMAD3, SOX10, SP1, SP2, SP3, SP4, TBX1, TBX5, TCF12, VEZF1, WT1, ZFP82

Column: mmc1.xlsx-Supplementary_Table_12-Unnamed_3
Genes (31): CPEB1, E2F6, E2F8, ETS2, FLI1, FOXL1, HSF1, IRX3, KLF1, KLF15, KLF16, KLF3, KLF8, MAZ, MEF2A, PATZ1, PITX2, PRDM6, PTF1A, RXRA, SMAD3, SP1, SP2, SP3, STAT1, TAF1, TBX1, VEZF1, WT1, ZFX, ZIC3

Column: mmc1.xlsx-Supplementary_Table_13-Unnamed_1
Genes (29): BPTF, E2F6, E2F7, EGR2, FOXJ3, FOXO1, GABPA, HES7, IRF3, KLF12, KLF14, KLF6, LMX1A, MAFG, MBD2, MSX1, NR2C1, NRF1, RARB, RUNX2, SPIB, STAT1, TAF1, TAL1, TBX1, TBX21, WT1, ZBTB4, ZBTB6

Column: mmc1.xlsx-Supplementary_Table_13-Unnamed_3
Genes (6): EGR1, FOXC2, PAX5, RUNX1, SOX2, TP73

Column: mmc1.xlsx-Supplementary_Table_13-Unnamed_5
Genes (21): ARNT2, E2F1, E2F6, EGR4, ETS2, ETV6, FLI1, FOXK1, INSM1, KLF15, KLF16, KLF3, NFIC, PATZ1, RARG, SALL4, SOX2, SP4, SRY, TBX1, VEZF1

Column: mmc1.xlsx-Supplementary_Table_13-Unnamed_7
Genes (6): CDX2, ELK4, IRF1, KLF12, KLF5, USF2

Column: mmc1.xlsx-Supplementary_Table_13-Unnamed_9
Genes (23): E2F1, E2F8, FLI1, FOXJ3, HSF1, IRX3, KLF1, KLF3, KLF8, MEF2A, MEF2B, NFYB, PAX5, PTF1A, RARA, SALL4, SOX10, STAT1, TBX5, TCF12, WT1, ZFP82, ZIC3
